Paper: PMC11177111
Gene lists read by software from the paper's tables and supplementary files (Rummagene). Names were converted to human gene symbols, whatever the organism studied; row order is not kept.

Column: 23459Supplementary_Table_S2.xlsx-Annotation-Gene_Symbol
Genes (48): SOS1 ARID4B LTBP2 PJA2 SYNJ2BP MAP4K3 HMGCL DYNLL2 NME7 BCL7A ITGA3 OSBPL11 ACTG1 ZDHHC18 NR6A1 LIMCH1 SRPK1 NDFIP2 TMC5 ZWINT LAMP5 MRRF NAA25 PFN2 HLA-DRA NIPBL ZNF197 IMMP2L PAK2 SRPK2 ZBTB43 DNAJB6 ETS1 CLASP2 ARID5B ZBTB34 ETV1 MED14 SARAF PAK5 DDX56 FMO5 MRPS23 CTNND1 SYBU NRP1 MFRP DNAJA1
